Paper: PMC4552880
Source: Rummagene, which extracts columns of genes from supplementary tables. Genes are given as human symbols even where the study used another organism, and not in the table's order.

Column: pone.0137128.s002.xlsx-Hoja1-GeneSymbol
Caption: differentially expressed between patients with cirrhosis and controls (2802 up-regulated and 600 down regulated) (**S1 Table**)  List of genes differentially expressed genes between patients and controls.FC: fold change.(XLSX)  Click here for additional data file
Genes (2166): A2ML1 A4GALT AAK1 ABCA1 ABCA2 ABCA3 ABCB1 ABCB8 ABCC10 ABCC4 ABCC5 ABCC6 ABCC8 ABCD4 ABCG2 ABI2 ABLIM1 ABTB3 ACAD10 ACAP3 ACBD4 ACBD7 ACCSL ACE ACER1 ACER2 ACHE ACKR1 ACKR3 ACOT12 ACOX2 ACP1 ACP2 ACR ACSL6 ACSM2B ACTL6B ACTL8 ACVR1C ACVRL1 ADAM12 ADAM21 ADAM33 ADAMTS10 ADAMTS17 ADAMTS4 ADAMTS7 ADAMTSL1 ADAMTSL2 ADAMTSL5 ADAT2 ADCY2 ADCY4 ADCYAP1R1 ADD2 ADGRA3 ADGRG3 ADGRL2 ADIPOR1 ADORA1 ADORA3 ADRA1A AEBP1 AFAP1 AGAP1 AGBL1 AGBL3 AGBL4 AGFG2 AGO2 AGRN AGRP AGXT AHDC1 AHSG AHSP AIF1 AIF1L AIFM2 AK1 AK5 AKAP19 AKNA AKNAD1 AKT3 ALAS2 ALDH3A1 ALDH3B1 ALDOC ALKAL2 ALKBH5 ALPG ALPI ALX4 AMIGO1 AMIGO2 AMN AMOT AMPD3 ANGPT4 ANK1 ANK2 ANKDD1A ANKEF1 ANKFY1 ANKK1 ANKRD13B ANKRD22 ANKRD33 ANKRD53 ANKRD54 ANKRD9 ANKS1A ANKS1B ANKS6 ANXA3 AOC2 AP2A1 APBA2 APBB2 APCS APOA5 APOBEC2 APOBEC3A APOE APOLD1 AQP1 AQP5 AQP7 ARFRP1 ARG1 ARGFX ARHGAP23 ARHGAP33 ARHGAP4 ARHGAP40 ARHGEF15 ARHGEF39 ARHGEF5 ARHGEF9 ARID5A ARL4A ARMCX2 ARMCX4 ARX AS3MT ASAH2 ASB10 ASB13 ASB16 ASB18 ASCC2 ASCL5 ASGR1 ASIC4 ASPG ASPHD1 ASPSCR1 ATAD3C ATCAY ATF7IP2 ATG9B ATMIN ATOH8 ATOSB ATP10A ATP1A3 ATP1B2 ATP2B3 ATP5F1E ATP6V1G2 ATRNL1 ATXN7 ATXN7L2 ATXN8 AUTS2 AVPI1 AXIN2 B3GNT6 B3GNT7 BACH2 BAG1 BAG3 BAIAP2 BAIAP2L2 BATF2 BBOF1 BCAR1 BCAS1 BCAS4 BCAT1 BCHE BCKDHB BCL11B BCL2A1 BCL2L1 BCL2L11 BCL2L15 BCL9 BCL9L BDH1 BEND5 BEST2 BET1L BHLHE41 BICDL1 BLK BLOC1S1 BLTP3B BLVRB BMP1 BMP2K BMX BNIP3L BOK BPGM BPIFB2 BRD3 BRF1 BRME1 BSG BTN1A1 C11orf42 C11orf87 C14orf180 C15orf62 C16orf86 C17orf67 C18orf32 C1QA C1QB C1QTNF5 C1QTNF6 C1S C1orf116 C2 C20orf204 C21orf58 C22orf15 C2CD4C C3 C4BPA C9orf40 C9orf50 C9orf72 C9orf78 CA1 CA14 CA5B CA6 CABIN1 CABP5 CACNA1B CACNA1I CACNA1S CACNB4 CACNG4 CACNG5 CACNG6 CACNG8 CAD CALHM1 CALY CAMK2N2 CAMKV CAND1 CAND2 CAPZA2 CARD11 CARD14 CARHSP1 CARM1 CARMIL1 CARMIL2 CARMIL3 CASKIN1 CATSPERB CATSPERD CATSPERG CAV1 CAV2 CAVIN3 CBX2 CC2D2A CC2D2B CCDC102A CCDC120 CCDC134 CCDC141 CCDC149 CCDC152 CCDC157 CCDC163 CCDC166 CCDC180 CCDC181 CCDC33 CCDC78 CCDC8 CCL15 CCL3L3 CCNP CCR7 CCR9 CD160 CD177 CD247 CD248 CD276 CD300LB CD4 CD40LG CD6 CD72 CD79A CD80 CD8A CD8B CD96 CD99L2 CDC14C CDC20 CDC34 CDC42EP5 CDC45 CDC50B CDCP2 CDH22 CDH3 CDH7 CDHR5 CDIP1 CDK15 CDK5R2 CDKL1 CDKN2A CDX1 CEACAM18 CECR2 CEL CELA2A CELA2B CELF3 CEP104 CEP41 CEP72 CERS3 CFAP107 CFAP144 CFAP276 CFAP74 CFAP97D1 CHAD CHAT CHD1L CHIA CHMP4B CHN2 CHPT1 CHRD CHRFAM7A CHRND CHST13 CHST5 CHST6 CIMAP1A CIMAP3 CIMIP6 CISD2 CLCN1 CLCNKA CLCNKB CLDN10 CLDN16 CLDN19 CLDN5 CLEC12A CLEC2A CLEC4D CLHC1 CLIC2 CLIP3 CLPS CMA1 CMAS CMPK2 CNGB1 CNKSR1 CNKSR2 CNN1 CNOT3 CNPPD1 CNPY1 CNST CNTNAP1 CNTNAP5 CNTRL COG8 COL11A2 COL12A1 COL14A1 COL23A1 COL27A1 COL28A1 COL4A4 COL4A6 COL5A1 COL5A3 COL6A2 COMMD6 COQ5 CORO2B CORT COX6B2 COX7B COX7C COXFA4 CPB1 CPLX2 CPN1 CPNE6 CPXM1 CR1L CRABP1 CRABP2 CRB3 CREB3L1 CREB3L2 CREG1 CRHR1 CRHR2 CRIP2 CRISP2 CRLF1 CRLF2 CRNN CROCC CROT CRP CRTC1 CRYBA2 CRYBA4 CRYBG2 CRYGA CSAG3 CSF1 CSH1 CSN1S1 CSNK1G1 CSRP2 CST2 CST3 CSTA CT55 CTBP2 CTNNAL1 CTRB2 CTSE CTSF CTSL CTXN1 CX3CL1 CXCL10 CXCL12 CXCR6 CYGB CYP11A1 CYP21A2 CYP26A1 CYP2A13 CYP2B6 CYP2D6 CYP2F1 CYP2J2 CYP4A11 CYP4F22 CYP7B1 CYSTM1 DAAM2 DAB1 DBF4B DBN1 DCAF1 DCAF10 DCAF12 DCAF12L2 DCAF4L2 DCHS1 DCT DCUN1D1 DDAH1 DDIT4 DDTL DEFB108B DEFB124 DEFB128 DEFB129 DEFB4A DENND2A DENND6B DERL3 DES DGCR8 DGKA DHCR24 DHCR7 DHRS3 DIO2 DIP2C DIPK2B DLEC1 DMD DMKN DMRTC1 DMTN DNAH10 DNAH2 DNAJA4 DNAJB13 DNAJC22 DNAJC4 DNAJC5G DNAJC6 DNHD1 DNM1 DNM3 DOCK3 DOCK9 DOK7 DOT1L DPCD DPM2 DPM3 DPPA5 DPRX DPT DPY19L3 DPYSL3 DPYSL4 DRC1 DRC8 DRD3 DRD5 DRP2 DSC1 DSEL DST DTX1 DUSP14 DUSP4 DUSP8 DUSP9 DUX4 DUXA DYNC2LI1 DYRK1B DYRK3 DYTN E2F2 EARS2 ECHDC2 ECRG4 EDAR EDN1 EDNRA EEIG1 EEIG2 EFCAB3 EFNA1 EFNA2 EFNA3 EIF1AY EIF1B EIF2AK1 EIF5A EIF5AL1 ELAPOR1 ELFN1 ELMOD3 ELN ELOF1 ELP1 EMC3 EML5 EMX1 ENKUR ENO2 ENTPD1 ENTPD5 ENTREP3 EOMES EP400 EPB41 EPB42 EPHA1 EPHA4 EPHB2 EPHX2 EPHX3 EPN2 ERAP2 ERBB3 ERC1 ERCC2 ERICH4 ESAM ESRP2 ESRRB ESX1 ESYT2 ESYT3 ETNK2 ETV1 EVI2A EVPL EVX1 EXD3 EXOC3L2 EYA1 EYS FA2H FADS2 FAIM2 FAM110D FAM120C FAM131C FAM151A FAM153A FAM161A FAM169A FAM171A2 FAM178B FAM180A FAM180B FAM181A FAM184A FAM204A FAM20A FAM20C FAM241B FAM78B FAM90A10 FAN1 FARP1 FBLN1 FBLN2 FBLN5 FBN2 FBRSL1 FBXL17 FBXL19 FBXL7 FBXO15 FBXO2 FBXO36 FBXO7 FBXO9 FBXW12 FCER1G FCGBP FCMR FCRL3 FDX2 FECH FETUB FEZ1 FGD2 FGF1 FGF4 FGF9 FGFR1 FGFR1OP2 FHIP2B FHIT FHL2 FIBCD1 FIS1 FKBP1B FKBP8 FKTN FLCN FLNA FNDC11 FNDC9 FOLR1 FOSB FOXA3 FOXC1 FOXI3 FOXK1 FOXN1 FOXO3 FOXO4 FOXP4 FRMD1 FRMPD3 FSD1L FTL FTMT FUNDC2 FXYD1 G0S2 G3BP1 GABARAPL2 GABRA3 GABRP GAL3ST2 GALNT12 GALNT14 GALNT17 GALT GATA1 GATA3 GATAD2B GATM GBGT1 GBP6 GCAT GCLC GCSAM GDF15 GDF5 GDF7 GFPT2 GFRA1 GFRA3 GFUS GGCT GGT5 GIPR GJA4 GJC2 GK GLI1 GLI2 GLI4 GLIS1 GLRX5 GLS2 GLTPD2 GLUL GMPR GNA12 GNAS GNAZ GNG10 GNL1 GNRH2 GOLGA1 GOLGA6L10 GOLGA6L9 GP5 GPA33 GPAM GPATCH4 GPC3 GPC4 GPER1 GPHA2 GPHB5 GPIHBP1 GPR119 GPR139 GPR142 GPR146 GPR15 GPR161 GPR25 GPR3 GPR32 GPR37L1 GPR45 GPR75 GPR78 GPR84 GPRASP1 GPSM1 GPT2 GPX1 GPX2 GRB7 GRIN2A GRIN2C GRINA GRK5 GRM1 GSG1 GSPT1 GSTA2 GSTA3 GSTT2B GSX1 GUCD1 GUK1 GYPA GYPB GYPC GYPE H1-0 H1-7 H2AC12 H2AC14 H2AC15 H2AC4 H2AJ H2BC15 H2BC26 H2BW2 HAAO HABP4 HACD1 HAGH HAMP HAO1 HAPLN4 HAUS5 HBA2 HBB HBG1 HBM HBQ1 HBZ HCAR2 HCN2 HCN3 HCRT HDAC5 HDGF HDGFL2 HEMGN HEMK1 HEPACAM HEPACAM2 HEPH HERC2 HES2 HES6 HGD HGFAC HIF3A HIGD2B HIP1R HIVEP3 HK1 HLA-A HLCS HMBS HMG20B HMGA2 HMGB4 HMGCL HMGCLL1 HMX2 HMX3 HNMT HNRNPA2B1 HOOK1 HOPX HORMAD1 HOXA10 HOXC6 HP HPD HPR HPS1 HR HRC HRH3 HROB HSCB HSD17B14 HSD17B7 HSF4 HSP90B1 HSPA6 HSPG2 HTR1B HTR3A HYAL3 HYAL4 HYKK IARS1 ICA1 ICMT ICOSLG IFFO2 IFI27 IFI44 IFI6 IFIT1B IFNL2 IFNLR1 IFT20 IGF2 IGF2BP2 IGFBPL1 IGSF1 IGSF22 IGSF3 IKZF2 IL10 IL17A IL17C IL17F IL17RE IL17REL IL23R IL24 IL27 IL34 IL38 IL40 IL7R IMPDH2 IMPG2 INCENP INHBC INHBE INMT INSL3 IP6K1 IPO11 IPO9 IQCJ IQCK IQGAP2 IQGAP3 IQSEC2 IQSEC3 ISCA1 ISLR ISLR2 ITGA6 ITGA9 ITGBL1 ITIH6 ITK ITLN1 ITPR3 ITPRID1 ITSN1 JADE2 JAK3 JAM3 JAZF1 JUND KANK2 KANK3 KAT2B KAT6B KATNB1 KBTBD13 KCNC3 KCND3 KCNH2 KCNH3 KCNH4 KCNH5 KCNJ14 KCNK15 KCNK16 KCNN2 KCNQ2 KCP KCTD16 KDF1 KDM8 KEL KIAA1328 KIAA1614 KIF20B KIF22 KIF26B KIF5C KIFC2 KIFC3 KIR2DS2 KIRREL1 KIRREL2 KIRREL3 KISS1R KLC2 KLC3 KLF1 KLF12 KLHDC8A KLHDC9 KLHL25 KLHL27 KLHL3 KLHL35 KLK1 KLK6 KLKB1 KLRG1 KREMEN1 KRT1 KRT13 KRT32 KRT33A KRT39 KRT4 KRT7 KRT73 KRT76 KRT81 KRT85 KRTAP1-5 KRTAP10-10 KRTAP10-12 KRTAP10-3 KRTAP10-8 KRTAP11-1 KRTAP12-1 KRTAP13-4 KRTAP15-1 KRTAP2-1 KRTAP20-1 KRTAP21-1 KRTAP23-1 KRTAP3-1 KRTAP3-3 KRTAP4-11 KRTAP4-12 KRTAP4-7 KRTAP5-1 KRTAP5-4 KRTAP6-3 KRTAP9-7 LALBA LAMA3 LAMB1 LAMC3 LARGE2 LCE1A LCE1B LCE1D LCE1E LCE2A LCE3D LCE3E LCE6A LCN1 LCN8 LDB3 LDHAL6A LDLRAP1 LEAP2 LEF1 LEFTY1 LETM1 LFNG LGALS3 LGALS7 LGR6 LHB LHFPL5 LHX3 LIF LIG1 LILRA5 LILRB4 LIMA1 LIN9 LIPC LIPE LIPN LKAAEAR1 LLGL2 LMF1 LMNA LMNB1 LMO1 LMO7 LMTK3 LOC728743 LONRF3 LPAR5 LRBA LRCH4 LRFN3 LRP3 LRP6 LRPPRC LRRC26 LRRC42 LRRC56 LRRC7 LRRC74A LRRC75A LRRN2 LRRN3 LRRN4CL LSR LTA LTBP1 LTBP3 LURAP1 LY6G6C LY96 LYG2 LYL1 LYNX1 LYPLA2 LYRM2 LZTS2 MAD2L2 MAF1 MAG MAGEA8 MAGEB5 MAGED1 MAGEE1 MAGEL2 MAML1 MAML3 MAN1C1 MANEAL MAOA MAOB MAP1LC3B MAP2K3 MAP3K7CL MAP3K9 MAP4 MAP6 MAP7D2 MAP9 MAPK12 MAPK15 MAPT MARK4 MAVS MBNL3 MCAT MCEMP1 MCOLN1 MDGA1 MDK MDN1 MED24 MEIS1 MERTK MEST METTL16 MEX3D MFAP2 MFAP5 MFSD2B MGARP MGAT1 MID2 MIMS2 MIOX MKI67 MKRN1 MMAB MMP19 MMP28 MMRN2 MNT MOG MOGS MON2 MORC1 MORC2 MORC4 MORN1 MOSPD1 MOV10L1 MPP1 MRC1 MRC2 MRGPRF MROH1 MROH6 MROH8 MS4A4A MSI2 MSR1 MST1 MT-ND4 MT-ND5 MT1B MT1E MT1H MT1X MT2A MTHFD1L MTMR14 MTR MUC2 MUC4 MUC5AC MUC6 MUC8 MUSK MXI1 MXRA7 MYC MYCL MYEOV MYH14 MYH3 MYL4 MYL6 MYMK MYO7A MYO9A MYOF MYOG NAALADL2 NAB2 NAP1L3 NAPA NASP NAT10 NAT14 NAV3 NBEA NBPF6 NCAM2 NCAPG2 NCOA4 NCR2 NCR3 NDRG2 NDST2 NDUFB7 NECTIN1 NEDD4 NEDD4L NEGR1 NEK7 NELL1 NELL2 NEO1 NES NETO1 NEURL1B NEUROG3 NFASC NFXL1 NHLH2 NHLRC1 NID2 NINL NIP7 NIPAL1 NKAIN1 NKAIN4 NKAPL NKX1-1 NKX1-2 NKX2-3 NKX2-5 NKX6-3 NLE1 NLRC3 NLRP14 NMT2 NOC4L NOG NOP14 NOS3 NPAS2 NPB NPBWR1 NPC1L1 NPL NPM2 NPPA NPPB NPSR1 NQO2 NR0B1 NR3C2 NR5A1 NR5A2 NRCAM NRG1 NRG4 NSG1 NSUN3 NT5C1A NT5E NT5M NTN5 NTRK1 NUDT10 NUDT4 NUDT8 NUTM2A NUTM2D NXF3 NXNL1 NXPH4 NYX OAZ1 OBSCN OC90 ODAD1 ODAD4 ODC1 ODF4 OGFR OLFML2A OLFML2B ONECUT2 OPN1SW OPN4 OPRL1 OR10A4 OR10A5 OR10G3 OR10G4 OR10G8 OR10G9 OR10H2 OR10P1 OR11A1 OR1J4 OR1L3 OR1L6 OR1N1 OR1S2 OR2A2 OR2A25 OR2AG2 OR2B2 OR2H1 OR2T8 OR2W3 OR3A3 OR4A15 OR4C3 OR4D11 OR4F15 OR4X2 OR51A7 OR51F1 OR51G2 OR51I2 OR52B2 OR5AP2 OR5H1 OR5K3 OR5V1 OR6K2 OR6M1 OR6T1 OR6Y1 OR7E24 OR8B3 OR8B8 OR8D2 OR8J1 OR8U1 OR9A2 ORM1 ORM2 ORMDL3 OSBP2 OSBPL6 OSM OTOA OTOF OTOR OTOS OTP OTUB2 OTUD6A OVGP1 OXNAD1 OXT P2RX2 P2RX3 P3H4 PABPN1L PACRG PACSIN1 PACSIN3 PAGE2 PAGE2B PAIP2B PAK1 PAK4 PALLD PALM PALM3 PANX3 PAQR8 PAQR9 PARD3 PASK PATE3 PAX4 PAX7 PBOV1 PBX1 PBX4 PC PCDH1 PCDHA5 PCDHA7 PCDHB1 PCDHB13 PCDHB4 PCDHGA2 PCDHGA7 PCDHGB1 PCED1B PCGF2 PCGF5 PCP4 PCP4L1 PCTP PCYT2 PDCD10 PDE1A PDE2A PDE4A PDE4C PDE9A PDGFA PDK4 PDP2 PEBP1 PFAS PFDN4 PFDN5 PFDN6 PFKL PGA3 PGC PGM5 PGPEP1 PHACTR4 PHF21B PHF7 PHGDH PHLDB2 PHLDB3 PHOSPHO1 PIK3C2B PIK3IP1 PINK1 PIP4K2A PIP5K1B PIPOX PITHD1 PITPNM2 PITX1 PITX3 PIWIL2 PJA1 PJVK PKD2L1 PKDCC PKIG PKLR PKMYT1 PKN3 PLA2G2A PLA2G4E PLA2G5 PLAAT1 PLAAT5 PLAG1 PLCG1 PLCXD1 PLEK2 PLEKHA1 PLEKHB1 PLEKHG4 PLIN2 PLPP2 PLSCR1 PLTP PLXDC1 PLXNA1 PLXNA3 PMEL PMEPA1 PNLIPRP1 PNMT PNO1 PNPLA2 PNPLA4 POLR1D POLR1E POLR2F POLR2H POLR2J2 POM121L12 POMGNT1 PON3 POU2AF1 POU2F2 POU4F2 POU6F1 PPAN PPAT PPCS PPDPF PPIL2 PPIP5K1 PPL PPM1A PPP1R12B PPP1R13B PPP1R14A PPP1R37 PPP1R3G PPP2R5B PPP6R2 PPY PQBP1 PRAG1 PRAP1 PRB1 PRB3 PRDM11 PRDM15 PRDM16 PRDM6 PRDX2 PRDX6 PRELID1 PREX2 PRIMA1 PRKCH PRLHR PRM1 PROCR PROSER3 PRPF40B PRR21 PRR22 PRRC2B PRRG3 PRRT1 PRSS1 PRSS22 PRSS23 PRSS3 PRXL2A PRY2 PSD PSD4 PSG5 PSMF1 PSORS1C2 PTAFR PTGDS PTK2 PTMS PTPRF QNG1 QPCTL R3HDM4 R3HDML RAB15 RAB2B RAB3IL1 RAB40B RAB9B RABEPK RABGAP1 RAC2 RAD23A RAD51B RAI14 RAP1GAP RAPGEF3 RAPH1 RAPSN RARA RASAL1 RASD2 RASL10B RASSF10 RAVER1 RBM10 RBM20 RBM38 RBM44 RBMY1B RBX1 RCAN2 RCAN3 REDIC1 REEP1 REEP6 RELT RERG RET RETN RETNLB REXO1 RFESD RFPL4A RGS10 RGS11 RGS12 RGS16 RHAG RHBDD3 RHBG RHCE RHOA RHOXF1 RILP RIMBP2 RIMS1 RIOK3 RIPK4 RIPOR1 RIPOR3 RLBP1 RNASE1 RNASE13 RNASE2 RNASET2 RNF10 RNF11 RNF123 RNF14 RNF157 RNF175 RNF180 RNF187 RNF212 RNF43 RNH1 ROBO3 ROBO4 ROGDI ROR2 RORC RPH3A RPIA RPL21 RPL31 RPL34 RPL39 RPL3L RPL41 RPS15A RSAD2 RSPH14 RSPH9 RTBDN RTCA RTN4RL2 RTTN RUNDC3A RUNX3 S100A12 S100A8 S100A9 S1PR5 SACK1F SALL2 SALL3 SAMD11 SAMD12 SAMD3 SAMHD1 SARDH SASH1 SATB1 SBK1 SBK2 SCAI SCAMP4 SCARA3 SCD5 SCGB1A1 SCGB2B2 SCGB3A1 SCGB3A2 SCML4 SCN5A SCUBE1 SDC4 SDK2 SDS SDSL SEC14L2 SEC14L4 SELENBP1 SELENOK SEMA4B SEMA4C SEMA4F SERF2 SERINC4 SERP2 SERPING1 SERPINH1 SESN3 SETD5 SEZ6L2 SFI1 SFRP2 SFTA2 SFTPA2 SFTPC SGSM3 SH2D3A SH2D5 SH3BP4 SH3GL3 SH3PXD2A SH3TC1 SH3YL1 SHANK1 SHB SHD SHFL SHISA7 SHISA8 SHISAL2A SHLD1 SIAH2 SIDT1 SIGLEC14 SIK1 SIRAL2 SIRPD SIX3 SKAP1 SLC12A3 SLC12A5 SLC14A1 SLC16A10 SLC16A11 SLC16A9 SLC17A7 SLC18A3 SLC19A3 SLC1A5 SLC22A10 SLC22A11 SLC22A31 SLC22A4 SLC22A8 SLC23A3 SLC25A19 SLC25A23 SLC25A37 SLC25A39 SLC25A45 SLC25A47 SLC2A11 SLC30A3 SLC34A3 SLC35D2 SLC35E2B SLC35H1 SLC37A3 SLC38A1 SLC38A10 SLC38A5 SLC41A1 SLC41A3 SLC4A1 SLC4A10 SLC4A8 SLC5A2 SLC5A6 SLC66A2 SLC6A18 SLC6A19 SLC6A3 SLC6A5 SLC6A8 SLC6A9 SLC7A5 SLC7A8 SLC8A1 SLITRK6 SLX4IP SMAD5 SMAD9 SMC1A SMCO1 SMCO2 SMCO3 SMIM24 SMIM5 SMOC1 SNCA SNED1 SNX22 SNX3 SOAT2 SOBP SORBS1 SORBS2 SORBS3 SOX13 SOX6 SP6 SPATA1 SPATA21 SPATA22 SPDEF SPDYC SPDYE4 SPINK2 SPINK7 SPMAP2 SPMIP9 SPOCK2 SPON1 SPON2 SPRN SPRR1A SPRR1B SPRR2A SPRR2D SPSB4 SPTA1 SPTAN1 SPTB SPTBN2 SPTLC3 SRARP SRC SREBF1 SRGAP1 SRPK3 SRRD SRRM3 SSBP3 SSUH2 SSX3 ST6GAL1 ST6GALNAC4 ST7L ST8SIA1 STARD3 STARD9 STC1 STEAP3 STIL STMN1 STOM STPG3 STRADB STX1B STXBP5L STXBP6 SULT1B1 SULT2A1 SUN1 SUN5 SUSD4 SV2A SV2C SVBP SVIL SYCE1L SYCP1 SYDE1 SYN1 SYN2 SYNE1 SYNE3 SYNGR4 SYNJ2 SYNPO SYNRG SYT15 SYT2 SYTL2 SZT2 TAAR2 TAAR8 TACR1 TAMALIN TANGO2 TARP TAS2R4 TAT TBATA TBC1D26 TBKBP1 TBL3 TBXA2R TCEA3 TCERG1L TCF7 TCN2 TCOF1 TDRKH TEAD1 TEAD3 TEDC2 TEF TEFM TEKT2 TENT5C TESC TET1 TEX13B TFDP1 TFE3 TFF1 TFF3 TGFB1I1 TGIF2LY TGM2 TGM6 TH THBS1 THEM5 THNSL2 THRA TIMM17B TIMM8B TIPARP TJP3 TK1 TLCD1 TLCD4 TLE1 TLE2 TLE6 TLR5 TLX2 TM4SF5 TM6SF2 TMA7 TMC5 TMC8 TMCC2 TMED7-TICAM2 TMEM120B TMEM125 TMEM132E TMEM145 TMEM150B TMEM151A TMEM158 TMEM171 TMEM174 TMEM184A TMEM200C TMEM201 TMEM204 TMEM221 TMEM230 TMEM237 TMEM240 TMEM25 TMEM252 TMEM37 TMEM52B TMEM53 TMEM59L TMEM63B TMEM74B TMEM82 TMEM86B TMEM8B TMEM97 TMIE TMIGD2 TMOD1 TMPRSS4 TMPRSS7 TMT1B TMTC1 TNFAIP6 TNFRSF13B TNFRSF25 TNFRSF6B TNK1 TNNI1 TNNT1 TNNT3 TNP2 TNRC18 TNRC6C TNS1 TNS2 TNXB TONSL TOP3B TOX TP53TG3 TP73 TPGS2 TPM1 TPM2 TPSG1 TPT1 TRABD2A TRAF1 TRAK2 TRARG1 TRIM10 TRIM2 TRIM3 TRIM54 TRIM58 TRIM71 TROAP TRPC1 TRPC6 TRPM5 TRPV5 TSACC TSC1 TSGA10 TSHB TSLIG1 TSLIG2 TSNARE1 TSNAXIP1 TSPAN1 TSPAN10 TSPAN17 TSPAN5 TSPO2 TSPYL2 TTC16 TTC22 TTC28 TTC3 TTC39A TTI1 TTLL4 TTLL9 TTN TTPAL TXK TXN TXNL1 TXNRD3 UBASH3A UBB UBE2F UBE2H UBE2O UBE3D UBXN6 UGT3A1 UHRF1 ULK4 UNC5A UNC5C UPK3B UQCR11 UQCRB URB1 UROS USH1G USP11 USP17L2 USP53 UTF1 UTP20 UTP25 VASH1 VCF1 VCY VILL VIT VNN2 VPS9D1 VSIG10 VTI1B VWA1 VWA2 VWA5B1 VWCE WASF1 WASHC2C WDFY4 WDR18 WDR45 WDR5B WDR93 WDR97 WFDC3 WFDC9 WFS1 WIPF3 WNK2 WNT3 WNT3A WWC1 WWOX XCR1 XK XKRX YBX1 YBX2 YBX3 YEATS2 YIPF3 YOD1 YTHDF1 ZACN ZAN ZAP70 ZAR1L ZBTB20 ZBTB3 ZBTB32 ZBTB8A ZC3H12B ZC3HAV1L ZDHHC20 ZDHHC5 ZDHHC9 ZFP41 ZFP82 ZFR2 ZFYVE9 ZHX3 ZIC1 ZIC5 ZIM2 ZMAT2 ZMYND15 ZMYND19 ZNF177 ZNF2 ZNF235 ZNF239 ZNF248 ZNF30 ZNF365 ZNF415 ZNF418 ZNF462 ZNF488 ZNF517 ZNF540 ZNF541 ZNF548 ZNF549 ZNF575 ZNF578 ZNF646 ZNF662 ZNF676 ZNF680 ZNF713 ZNF728 ZNF793 ZNF827 ZNF837 ZNF843 ZNF880 ZNFX1 ZNHIT2 ZNRF3 ZSCAN1 ZSCAN18 ZSCAN2

Column: pone.0137128.s003.docx-0-Gene_Symbol
Caption: analysis revealed that these genes participate in three major groups of intracellular signaling pathways (**S2 Table**)  Database for Annotation, Visualization, and Integrated Discovery & Kyoto Encyclopedia of Genes and Genomes analysis showing the main intracellular signaling pathways differentially expressed between patients and controls.(DOCX)  Click here for additional data file
Genes (190): ABCA1 ABCA2 ABCA3 ABCB1 ABCB8 ABCC10 ABCC4 ABCC5 ABCC8 ABCG2 ABLIM1 ACKR1 ACP1 ACVR1C ACVRL1 ADCY2 ADCY4 AGRN AGXT AK1 AK5 ALAS2 ALDH3A1 ALDH3B1 AMPD3 AOC2 ATP1A3 ATP1B2 BAIAP2 CACNA1S CACNB4 CACNG4 CACNG5 CACNG6 CACNG8 CD276 CD4 CD40LG CD6 CD79A CD80 CD8A CD8B CDH3 CHAD CHRD CLDN10 CLDN16 CLDN19 CLDN5 CNTNAP1 COL11A2 COL4A4 COL4A6 COL5A1 COL5A3 COL6A2 COX6B2 COX7B COX7C CXCL12 CYP2B6 CYP2J2 CYP4A11 DCT DES DMD EFNA1 EFNA2 EFNA3 ENTPD1 ENTPD5 EPHA1 EPHA4 EPHB2 EPHX2 ESAM FGFR1 FHIT GATM GCAT GDF5 GDF7 GGT5 GMPR GNAS GP5 GPX1 GPX2 GUK1 HEMK1 HGD HLA-A HPD HSPG2 ICOSLG IL7R IMPDH2 INHBC INHBE ITGA6 ITGA9 JAK3 JAM3 LAMA3 LAMB1 LAMC3 LEF1 LEFTY1 LMNA LMO7 LTBP1 MAG MAML1 MAOA MAOB MYC NCAM2 NECTIN1 NEGR1 NEO1 NFASC NOG NRCAM NT5C1A NT5E NT5M PAK1 PAK4 PARD3 PDE1A PDE2A PDE4A PDE4C PDE9A PFAS PHGDH PIPOX PITPNM2 PKLR PLA2G2A PLA2G4E PLA2G5 PLXNA1 PLXNA3 PNMT POLR1D POLR1E POLR2F POLR2H POLR2J2 PPAT PRDX6 PTK2 PTPRF RAC2 RBX1 RHOA ROBO3 SARDH SDC4 SDS SEMA4B SEMA4C SEMA4F SLC8A1 SMAD5 SMAD9 SORBS1 SRC SRGAP1 SV2A SV2C TAT TCF7 TFDP1 TH THBS1 TNFRSF13B TNXB TPM1 TPM2 TTN UNC5A UNC5C UQCR11 UQCRB WASF1 ZAP70 ZFYVE9
